Source: Rummagene, which extracts columns of genes from supplementary tables. Genes are given as human symbols even where the study used another organism, and not in the table's order.

Genes (11): CACUL1 FAM204A GARNL3 ASTN2 WDR11 C5 OR1B1 TTLL11 GLE1 HTRA1 FGFR2
Column: mv-v24-29.nxml--GENE
Caption: Multipoint analysis resulted in genome-wide suggestive linkage evidence at 21 SNPs (**Table 2**)  SNPs with genome-wide suggestive evidence of linkage from multipoint analysisTLR4,BRINP1BRINP1,MIR147AC5TTLL11PBX3,LOC101929116CACUL1MIR5694FAM204AOR1B1ZBTB43),ZBTB34EMX2,RAB11FIP2WDR11EMX2),RAB11FIP2MIR4682,PPAPDC1AMIR5694),FGFR2GARNL3ASTN2HTRA1GLE1FGFR2

Paper: PMC5767476
